Gene lists read by software from the paper's tables and supplementary files (Rummagene). Names were converted to human gene symbols, whatever the organism studied; row order is not kept.

Genes (12): CCR6 CD4 CD69 CD8A CXCR3 CXCR4 IL17A IL22 IL7R KLRB1 TBX21 ZBTB16
Column: DataSheet_1.docx-2-Antibody
Caption: out after obtaining the consent of the patients or legal guardian (Details in the **Supplementary Material and Methods**)  Click here for additional data file

Paper: PMC8448388
